Source: Rummagene, which extracts columns of genes from supplementary tables. Genes are given as human symbols even where the study used another organism, and not in the table's order.

Genes (7): CCL5, FGF21, EGR3, CEBPE, S100A8, WNT6, S100P
Column: Table_1.docx-4-mRNA
Caption: the NPC tissue microarray. The detailed characteristics of the study population are presented in **Supplementary Table S1**  Click here for additional data file

Paper: PMC8554159
